Paper: PMC9875464
Gene lists read by software from the paper's tables and supplementary files (Rummagene). Names were converted to human gene symbols, whatever the organism studied; row order is not kept.

Column: 13578_2023_961_MOESM3_ESM.docx-3-Gene_symbol
Caption: Immunohistochemistry for CD**3**  Additional file 3: Table S1. Immunohistochemical stain reagents and staining conditions. Table S2. Prior treatment information of each patient. Table S3. Seven signature scores of functional annotation groups discriminating responder and non-responder patients. Table S4. 35 differentially expressed genes between responders and non-responders. Table S5. 64 significantly associated genes to therapy's response. Table S6. The prediction performance of random forest models. Table S7. The mean number of immune cells per mm2 in tumor by immunohistochemistry
Genes (35): APP, C1S, C3, CASP1, CCL3L1, CD47, CD58, CD86, CXCL5, CYLD, EGR2, F13A1, FOS, HLA-G, ICAM1, ICAM2, IL34, IL7, IRF2, ITGA1, MAP3K5, MAPK3, MAVS, MEF2C, NFKB1, NOTCH1, PECAM1, REL, SMPD3, STAT4, TICAM2, TNFSF18, TNFSF4, UBC, ULBP2

Column: 13578_2023_961_MOESM3_ESM.docx-4-Gene_symbol
Genes (63): APP, C3, CASP1, CCL19, CCL3, CCL3L1, CCL4, CD3E, CD5, CD83, CD86, CEACAM1, CMKLR1, COL3A1, CXCL1, CXCL12, CXCL8, CYFIP2, EGR2, F13A1, FCGR2A, FOS, HLA-DRA, HLA-G, ICAM2, IL10, IL10RA, IL12RB2, IL18, IL1B, IL34, IL6, IL7, IL7R, IRF2, ITGA1, ITK, LAMP3, LCK, LILRA1, MAP3K5, MAP4K2, MEF2C, MPPED1, NEFL, NLRP3, NOTCH1, PDCD1, PECAM1, PSMB8, PTGS2, PTPRC, SIGIRR, SMPD3, STAT4, TAP1, THBD, TICAM2, TLR1, TNFRSF18, TNFRSF1B, TNFSF18, TNFSF4
